Source: Rummagene, which extracts columns of genes from supplementary tables. Genes are given as human symbols even where the study used another organism, and not in the table's order.

Genes (36): ABCC9 ADAMTS3 AEBP2 ANKH AOC2 ATXN1 CPEB4 CRADD CREB5 EDN1 EIF2B3 ESR1 FBN1 FGF9 FLNB GOSR2 HELLS HMGA2 INTS11 ISL1 KALRN KCNMA1 MAD2L1 MECOM MYL4 OGFRL1 PARN PCSK1 PDE3A PLEKHA2 PTPRR SIPA1L2 SORL1 SREBF2 ZNF8 ZNF827
Column: v319.xml-Table_2-Closest_gene

Paper: PMC11216157
